Gene lists read by software from the paper's tables and supplementary files (Rummagene). Names were converted to human gene symbols, whatever the organism studied; row order is not kept.

Genes (15): MAP2, PAX6, TUBB3, SMN1, SOX2, AFP, TBR1, LAMP1, TOMM20, SLC17A7, NANOG, MMUT, SQSTM1, MAP1LC3A, EOMES
Column: 42003_2025_7828_MOESM1_ESM.pdf-8-Target

Paper: PMC11897345
